Source: Rummagene, which extracts columns of genes from supplementary tables. Genes are given as human symbols even where the study used another organism, and not in the table's order.

Genes (60): ACKR3, AXL, B2M, BATF2, C3AR1, CCL5, CD69, CFB, CLDN11, CMPK2, CXCL10, CXCL11, DKK3, DNAJB9, FBN1, FRY, GTF2E2, HERC5, IDH1, IDO1, IFI30, IFI35, IFIT1, IFIT2, IFIT3, IFITM1, IGFBP6, IL33R, IRF7, ISG15, ISG20, ITGA5, ITM2B, KRT15, KRT19, LAMC2, MAN2A1, MAPKAPK2, MMP10, MX1, MX2, MYRIP, NID2, NUPR1, OASL, OLAH, OR9I1, P3H3, PDZD2, PLA1A, RSAD2, SAMD9, SCARB2, SECTM1, SELE, SLC15A3, TACSTD2, TNFSF13B, TYMP, UNC93B1
Column: ijms-20-04406.nxml--Symbol
Caption: of DEGs by miR-92a-3p compared with the control, as summarized in Table 1 and **Table 2**  More than a four-fold downregulation of DEGs in HUVECs transfected with miR-92a-3pIL1RL1IFIT2TYMPMX2KRT19CXCL10CXCL11RSAD2MAN2A1IFIT1CMPK2CFBISG20IDO1NID2IFI30CCL5OASLDKK3GTF2E2B2MMMP10P3H3KRT15IFI35BATF2NUPR1IFIT3IFITM1SLC15A3OLAHMAPKAPK2ISG15AXLACKR3C3AR1MX1TNFSF13BIDH1PDZD2ITGA5TACSTD2HCP5OR9I1FBN1PLA1ACD69ITM2BDNAJB9SCARB2SAMD9IGFBP6CLDN11UNC93B1FRYMYRIPSELEIRF7HERC5SECTM1LAMC2

Paper: PMC6769671
